Source: Rummagene, which extracts columns of genes from supplementary tables. Genes are given as human symbols even where the study used another organism, and not in the table's order.

Genes (23): ACACA ACOX1 ACSL3 ACSS2 ADIPOQ ADIPOR1 AGPAT1 CAT CD36 CEBPA CEBPB CPT1B DGAT1 DGAT2 FASN LEP LEPR LPL MGLL PPARA PPARG RXRG SCD
Column: ajas-18-0225.nxml--Gene_symbol
Caption: multiple regression analysis was also performed, with four independent variables showing significant results (p<0.05, **Table 3**)  Stepwise multiple regression analysis for predicting IMF content using the mRNA abundance of lipid metabolism genes in Laiwu pigInterceptCPT1BFASNSLC27A1FABP3Total R2

Paper: PMC7054625
